Source: Rummagene, which extracts columns of genes from supplementary tables. Genes are given as human symbols even where the study used another organism, and not in the table's order.

Genes (6): ALB CYGB GAPDH IPCEF1 SOD3 TPO
Column: v1.xml-TABLE_I-Gene

Genes (84): ALB ALOX12 ANGPTL7 AOX1 APOE ATOX1 BNIP3 CAT CCL5 CCS CSDE1 CYBA CYGB DGKK DHCR24 DUOX1 DUOX2 DUSP1 EPHX2 EPX FOXM1 GLRX2 GPR156 GPX1 GPX2 GPX3 GPX4 GPX5 GPX6 GPX7 GSR GSS GSTZ1 GTF2I IPCEF1 KRT1 LPO MBL2 MGST3 MPO MPV17 MSRA MT3 NCF1 NCF2 NME5 NOS2 NOX5 NUDT1 OXR1 OXSR1 PDLIM1 PNKP PRDX1 PRDX2 PRDX3 PRDX4 PRDX5 PRDX6 PREX1 PRG3 PRNP PTGS1 PTGS2 PXDN PXDNL RNF7 SCARA3 SELENOP SELENOS SFTPD SGK2 SIRT2 SOD1 SOD2 SOD3 SRXN1 STK25 TESMIN TPO TTN TXNDC2 TXNRD1 TXNRD2
Column: v1.xml-TABLE_II-Unnamed_0

Genes (5): ALB CYGB IPCEF1 SOD3 TPO
Column: v1.xml-TABLE_III-Unnamed_0

Paper: PMC3227744
